Paper: PMC4212660
Source: Rummagene, which extracts columns of genes from supplementary tables. Genes are given as human symbols even where the study used another organism, and not in the table's order.

Column: SCI2014-457059.nxml--Markers
Caption: CD14, CD29, CD34, CD44, CD45, CD73, CD90, CD106, CD117, CD146, CD166, HLA-DR, and HLA-ABC (**Table 1**)  Immunophenotypic characteristics of NDPSCs, SHED, and hDDP-MSCs. The figures in the table are percentages of CD positive cellsCD13CD14CD29CD34CD44CD45CD73CD90CD106CD117CD146CD166HLA-ABCHLA-DR
Genes (12): KIT CD44 CD14 THY1 PTPRC VCAM1 ITGB1 CD34 NT5E ANPEP ALCAM MCAM
